Paper: PMC12816907
Source: Rummagene, which extracts columns of genes from supplementary tables. Genes are given as human symbols even where the study used another organism, and not in the table's order.

Column: mmc1.docx-2-Gene_name
Genes (25): MTTP, SOD1, ACSL4, IL6, FAS, HMOX1, NQO1, GPX4, CAT, GCLM, TJP1, FSHR, FTL, SOD2, TLR4, GPX1, SLC40A1, TFRC, VLDLR, IL10, SLC7A11, FFAR3, FTH1, FFAR2, APOB
